Paper: PMC13562599 (part 3 of 3)
Source: Rummagene, which extracts columns of genes from supplementary tables. Genes are given as human symbols even where the study used another organism, and not in the table's order.

Column: 44321_2026_496_MOESM8_ESM.xlsx-Dataset_EV6-Unnamed_1
Genes (134): RADX, CCNA1, FAHD2B, DDIAS, POLA2, CCDC138, ABCG2, NUP210, NEIL3, L3MBTL3, SHISA3, YEATS4, IDE, RPS6KA5, LIG3, HERC5, ANKRD18A, NCKAP1L, SCCPDH, FAABTP, RRM2, RABIF, CISD1, ILDR2, ENPP4, TMEM106C, PHKA1, DEPDC1B, PTGER4, INSYN2B, BRCA1, EZH2, TPX2, NAV3, LMNB1, DHODH, BMAL2, MIPOL1, LRRC8C, MTERF3, HERC6, URB2, HSPA4L, RAD50, BBS2, MND1, CRADD, PUDP, EXPH5, MCM10, FGF5, HMMR, FZD3, AUNIP, NCAPH, ZNF30, RTKN2, SCML2, DDX60, CCDC150, KITLG, BCL2A1, E2F1, RRP9, CTH, SGO2, IFIT1, PDCD2L, PPA1, MOXD1, ZKSCAN2, PYGL, ZC3HAV1, POLD1, CDC7, MELK, GXYLT1, CXCL8, CPLANE1, TBC1D31, CEP72, HYLS1, E2F8, AOX1, MRS2, GMPR, UNG, PTPN3, IFIT2, UBE2D4, GCFC2, TEX264, SKA1, XK, SYTL3, PRSS12, PLCG2, IFIH1, BRI3BP, SYBU, ARHGEF10, SAMHD1, ESCO2, MKI67, TSPAN12, POLR3G, DNA2, KNL1, GLRB, NLN, STK31, POPDC3, IFIT3, MOCOS, NOPCHAP1, GEMIN2, ANLN, NBPF3, PCCB, OCLN, TMEM209, OASL, TMEM71, DMXL2, PLA2G4A, CDK1, MGST1, FAM161A, COL12A1, CDKL1, GINS1, IL18, TAF4B, ZNF25

Column: 44321_2026_496_MOESM8_ESM.xlsx-Dataset_EV6-Unnamed_3
Genes (117): GLRB, OAS2, SMPDL3A, NUF2, IFI16, PTPN22, PLD1, HNMT, LCP1, OAS1, STS, LMBRD1, IFIH1, NLGN1, IL7, CMC1, FAT4, GALNT3, TBC1D8B, SKA1, GAS2L3, LRRCC1, SCEL, CCDC15, PRSS12, RAB3B, SPAG1, CTPS2, PLSCR4, EREG, KYNU, NRIP1, ARHGAP42, STEAP1, CHN1, IFIT3, TMEM71, KITLG, AGR2, ADGRF5, MGST1, SLC16A7, PKIB, PPP1R9A, CHEK1, AIM2, ZC3HAV1, STAMBPL1, CLMP, OXR1, IL18, ZNF518A, IL7R, PROS1, TMEM156, DENND1B, CRADD, ZC2HC1A, BAZ2B, TSPAN12, TPK1, DPYD, SEMA3A, ITGA2, ARID5B, CXCL8, PKIA, OASL, SP140, ACSL3, TTC21B, FSIP2, ADAMTS9, GPC6, CNTRL, DDX60, ARAP2, BMP2, HERC6, SLC39A8, C4orf33, CD163L1, IFIT2, PLA2G4A, CD274, RADX, TMEM154, ABCA1, CDK1, CFH, STARD4, ST8SIA4, LMO7, CDH11, SYBU, L3MBTL3, IFI44, FMO5, SCLT1, LMO3, CEACAM1, TMEM144, AOX1, PCSK9, WDR72, CHMP4C, FIGN, CYP39A1, SKAP2, SLC41A2, CCDC150, LMCD1, SULT1C2, UBE2E3, IKZF2, EPHX4, IFIT1
